Paper: PMC9063850
Source: Rummagene, which extracts columns of genes from supplementary tables. Genes are given as human symbols even where the study used another organism, and not in the table's order.

Column: NIHMS1798483-supplement-2.xlsx-HALLMARK_WNT-Genes
Caption: based on cell signature scores calculated using marker genes derived from the Panglao database (**Table S1**)
Genes (42): AXIN2 WNT6 DKK4 CUL1 LEF1 TP53 FZD1 FRAT1 AXIN1 JAG2 JAG1 HEY2 ADAM17 RBPJ TCF7 CTNNB1 DKK1 HEY1 DVL2 MAML1 HDAC2 NOTCH4 HDAC5 NOTCH1 SKP2 HDAC11 PTCH1 NCSTN KAT2A DLL1 WNT5B WNT1 CSNK1E PSEN2 MYC NKD1 PPARD NCOR2 GNAI1 CCND2 FZD8 NUMB

Column: NIHMS1798483-supplement-2.xlsx-HALLMARK_TGFB-Genes
Caption: based on cell signature scores calculated using marker genes derived from the Panglao database (**Table S1**)
Genes (54): SLC20A1 ID3 RHOA BMPR1A ID1 HIPK2 ACVR1 BCAR3 KLF10 APC FURIN BMP2 ID2 NOG WWTR1 PMEPA1 XIAP NCOR2 SMAD6 ARID4B LEFTY2 SPTBN1 TGFBR1 LTBP2 JUNB THBS1 CDH1 UBE2D3 BMPR2 TJP1 SMAD3 SMAD1 TGIF1 SMURF2 SKI FNTA IFNGR2 CDK9 TGFB1 HDAC1 PPP1R15A PPP1CA SMURF1 FKBP1A TRIM33 MAP3K7 SKIL RAB31 SMAD7 PPM1A SERPINE1 ENG CTNNB1 CDKN1C

Column: NIHMS1798483-supplement-2.xlsx-HALLMARK_NOTCH-Genes
Caption: based on cell signature scores calculated using marker genes derived from the Panglao database (**Table S1**)
Genes (32): HEYL PSENEN DTX4 ARRB1 FZD7 DLL1 ST3GAL6 DTX1 CCND1 SKP1 PSEN2 FBXW11 KAT2A NOTCH3 TCF7L2 APH1A WNT2 CUL1 PPARD HES1 LFNG SAP30 PRKCA NOTCH1 NOTCH2 DTX2 FZD5 FZD1 WNT5A RBX1 JAG1 MAML2
